Gene lists read by software from the paper's tables and supplementary files (Rummagene). Names were converted to human gene symbols, whatever the organism studied; row order is not kept.

Genes (6): CARTPT, GAL, GRHL3, NOS1, SMIM20, TFF2
Column: ijms-24-16647.nxml--Antigen
Caption: Carlos, CA, USA, R&D Systems (Wiesbaden, Germany), SWANT (Burgdorf, Switzerland), Sigma, Phoenix (Burlingame, CA, USA)—**Table 14**  List of antigens used in pre-absorption testCARTCGRPCRTGALnNOSPACAPPNXSOMSP

Paper: PMC10706208
